Paper: PMC11893943 (part 1 of 2)
Source: Rummagene, which extracts columns of genes from supplementary tables. Genes are given as human symbols even where the study used another organism, and not in the table's order.

Column: 12672_2025_2019_MOESM1_ESM.xlsx-Table_S1-Table_S1_UTMOST_identified_95_significant_genes_associated_with_BCC; 12672_2025_2019_MOESM1_ESM.xlsx-Table_S1-Unnamed_1
Genes (67): KLHL8 TMEM237 TMEM184B CLK1 NFU1 MAFF ATL2 ANTXR1 THOC5 CFLAR ASCC2 FLACC1 KRCC1 KIAA2012 RNF149 CYBRD1 NDUFB3 CASP10 XBP1 ALPI STRADB POLR2F HSD17B13 SPATS2L TOMM22 GATA6 SEC14L3 RFTN2 SGO2 FZD7 ALPK1 CASP8 GABRB1 ZNF280A SLC25A12 OSM TAB1 NIF3L1 HSCB CATSPERT EIF3L CDKL4 KCTD18 KCNJ4 SOX11 INPP5J CCDC150 TRIOBP CDK15 HYCC2 HSD17B11 L3MBTL2 SUMO1 CYTH4 AFF1 DYNC1I2 CHRNG SLC16A8 KREMEN1 TRAK2 C22orf31 HORMAD2 PLA2G6 NEMP2 THOC1 AOX1 H1-0

Column: 12672_2025_2019_MOESM1_ESM.xlsx-Table_S2-Table_S2_UTMOST_identified_46_significant_genes_associated_with_BCC_in_the_replicated_stage; 12672_2025_2019_MOESM1_ESM.xlsx-Table_S2-Unnamed_1
Genes (35): RGPD2 NDUFB3 ATL2 CTLA4 CMPK2 SUMO1 MEIS1 ANKRD29 HYCC2 FBXO7 TRAK2 FZD7 CASP8 CLK1 NAB1 CASP10 CATSPERT SGO2 ICOS CD28 STRADB CDKL4 TMEM237 CDK15 CFLAR MED15 SPATS2L FLACC1 KRCC1 RAPH1 PSMD14 NIF3L1 KCTD18 KIAA2012 CYP20A1

Column: 12672_2025_2019_MOESM1_ESM.xlsx-Table_S3-Table_S3_FUSION_identified_1460_significant_genes_associated_with_BCC
Genes (1030): MTMR11 ABHD12 COG8 KCNH4 SETDB1 ZCWPW1 CALM2 RB1 EFEMP2 FOSL1 FAM227B RTEL1 ULBP3 CDC42SE2 CAPN12 HECA DLG5 SCNM1 PTPN11 GINS1 NOSIP FCHO1 SBF2 LYSMD1 ZNF10 EPHB1 ASIP CRIPTO TMEM256 ZMPSTE24 TAT CTSW PRKRIP1 AKAP19 HES7 PACSIN3 HYCC2 GIGYF1 RAB7A CKAP4 PLCD3 CSF1 NINJ1 PSMD9 PLPPR5 ZNF687 SPAG4 C2orf66 BCL2L15 KRT1 TIPIN FBXL2 TYRP1 NEMP2 PARL RICTOR MOSPD3 FAM110C NCOA6 ENSA CCS RPS26 ALOXE3 CYP3A7 CDHR3 UNC119B TPPP TAF1B COX4I2 S100A11 SEMA4C TAF6 SDHB DVL2 MIF4GD CLNS1A RBM5 CXXC4 NOP56 TPX2 MAPKAPK5 BNIPL KANK1 NQO1 HPR COX6C FMNL3 TRIL CDCA3 ACTRT3 SAXO4 GTF3C3 PHTF1 CCR1 FABP1 PDGFB ZNF316 GSTM1 MAFF CPNE1 UNC79 LRRC2 LBP WIPF2 AP5B1 FA2H TNRC6B C16orf86 CDK15 YIF1A LIF NCKAP1L THEM4 PLEKHG5 ENTPD6 BRCA2 ADISSP GNB2 CNBD2 CROCC UTS2B TAS1R1 ACOT7 SMIM1 CPSF4 ITGA6 METTL26 CDH15 KDELR3 IQCB1 TK2 CPVL KRT77 PTPN22 ZNF26 SUOX TCP11 CAMK2D PHGR1 MEPCE ZFYVE19 MPDU1 MAP6D1 ANKRD29 IL17RC DEFB121 MAFK TNFRSF10A PISD PROCR CHST4 SDCBP2 THRA ZNF365 CIAO3 LYRM7 YWHAQ MAP2K1 CRPPA ELFN1 GCN1 CBFA2T3 DBNDD1 PTGDS DCST2 KLHL8 ZNF432 HAP1 FGF11 LPIN3 POU6F1 CLDN15 HSPB9 ADCY9 CCDC146 CDC42BPA FAM178B TNFSF13 SPATA31F3 MPST MYCBPAP ASAH2 LINGO4 JAK1 STK35 ACTR3 ALS2 KCTD20 C1orf54 LIPT2 DRAP1 FGF7 NAA40 RPS6KA4 CYB5R3 PYGO1 HSD17B13 SYK PKIA THOC5 PDYN ANKRD11 HSPA4 PACS1 ZFP90 ALKAL2 ST3GAL6 CCRL2 TRAM1 KRT76 DDB2 SELENBP1 CLMP AQP11 GADD45G MMP24 GOLPH3L ZNF600 NDRG3 HSD17B3 PSMD7 TTC39C SPEM3 JPH1 SPAG8 RBBP8 XCL2 FBRSL1 LATS1 KCNH3 H2AC25 DHFR2 TCF25 TMEM151A C7orf57 ZWINT SPMIP7 NDUFB3 PIEZO1 SHC3 LRCOL1 H2BC18 EIF4A1 SLC2A4 ATP10A FZD2 ERO1B TANGO6 EIF4G1 TGM3 TDRD7 NAGLU AFF1 EBF4 INCA1 DNAJC27 PIGQ NAE1 EPB41L2 TARS2 SPATA2L C1QL2 CHRNB1 PTBP2 FAM241B GPR137 SLC14A1 SRSF8 PNMT ABCC5 CASP10 SPDYE3 AAMDC CPSF7 PPP1R35 ZSWIM4 KIF6 RPUSD4 ARFGAP2 RASA4 DCBLD2 C19orf33 AP1G1 IRF3 STK38 NYAP1 SLC25A34 LPP ZC2HC1A DRC4 RCAN3 KLF11 RSF1 ADNP2 CTLA4 MRPL35 RPS11 STRN TMEM116 MARVELD3 ENTPD3 PATE4 INCENP SLC26A5 DHX35 CPT1C CYP7A1 OVOL1 CRTC3 LDHAL6B HYAL3 CCR6 HMBS CYP3A4 UBP1 PADI4 PIM3 MRPL38 PDCD6IP MARK2 N4BP2L1 ZNRF3 FYCO1 ZNF23 CCL15 TRPM1 ATXN2 PHF24 ABCA7 SENP3 AP1S3 SEC24B SNAI3 LLGL2 TRIM11 PADI3 NUDT1 PADI6 VGLL4 SLC22A31 XPA PYY PCDH18 WDR18 RBM6 MED24 C10orf95 PKD1L1 GOLGA8R DIP2A KDM8 TNFRSF10B TRIM17 ANXA9 EIF1AD ZNF195 ABCC10 ANKRD23 SCGB1D2 SAMHD1 ACAT1 GSS PSMC3 MAEA SPATS2 POLR1A C22orf31 PDE4C SPDYE2 FAM86B1 WEE1 PLCH1 ABTB3 PXMP2 ADCY3 SLIT3 MYRF BZW1 TNS3 MUS81 SMYD2 ANKS1A NRDC KRT6C AP1AR RFX5 FAM180B OLFML3 ZNF268 NAALAD2 PSMD4 HES2 KRT78 CASP8 CARD8 UTP4 VPS9D1 RPL14 RAB5C PMS2 TUFT1 ZNF276 MAD1L1 TNFSF4 CABLES1 TNFAIP2 CASC3 TRIM6 OCA2 FBXO43 ZNF208 CEP63 ZNF76 LRRC34 MNT ITPK1 YAE1 NUP88 BAZ2A ST3GAL4 CD177 TMEM233 MC1R GGT7 FBLIM1 FOXL1 RHBDL1 XBP1 CFL1 RTP3 JAGN1 FKBP2 ZNF318 STRADB KRT6A PHLPP2 FOLH1 DMRTA1 CHN2 ZNF114 MTCL2 BNC2 LAMA3 EDEM2 PSG5 SLC6A3 SFTPA2 CHRM3 DPH1 ITCH AGPAT5 HM13 SAT2 VPS53 CEP72 PROS1 SCAF1 GOSR1 CDKN2A PEX2 SLC34A2 EMID1 ZNF704 FRS2 MYLK2 MAP3K12 SPACDR ANTXR1 LLGL1 ZC3HC1 POGZ ZNF28 TMEM120A GPR27 DOCK2 PVRIG MFSD6 CHMP1A FAM221A MSI1 P2RX2 PRRG2 CTSS CTSC CTDNEP1 FCGR1A MFAP2 ANXA5 TICAM1 TRIM8 CHD6 RSBN1 FERMT3 TNFSF12 SEMA4D TEAD3 HSD17B11 NOL3 CLCN6 ATP1B2 RIIAD1 TEX44 CERS2 NCOA1 PFN1 BAHCC1 KDM4B RCC2 AKR1C1 LAPTM4B DPEP1 SBNO2 PARD3 CDK10 AHCY TMEM102 RBM39 RHOF VSIG10L KIF16B PADI2 STIL TTLL4 TERF2 EIF6 SUSD1 STAG3 ACP2 DRC5 ELMO1 GALNTL6 NSMCE4A MRM3 KCTD18 EXOSC9 ZAN ST14 CPA4 DLG4 F2 PKHD1 ELP5 DCLRE1B CCDC28A RPS6KA1 S100A13 PLA2G6 LAMTOR4 CUX1 PALLD RNF227 TMEM237 CDKN2B POU6F2 DEFB124 CCDC71 RAPGEF6 FOXO3 TP53INP2 AGR3 ARPC1B PGA5 ZCCHC24 ADM EEFSEC MRM2 LTF GABPB2 TPCN2 HS3ST3B1 ZNF778 C4orf36 HABP4 SF3A2 CFAP100 RAB5B ZNF891 KRT81 CATSPERT RGS22 CLEC10A HYLS1 TRIM14 METRN LUZP1 C1orf56 RAPGEFL1 PGAP3 TMEM184B DHDDS CEP43 GRHL1 PLCG1 PLXNA1 GRIN3B NAPEPLD COX8A CLK1 MYO15A SPATA33 ZNF510 COASY APOBEC3H FADS1 SPIRE2 CSTPP1 ALDH2 STYXL1 SLK TDRKH PRIM1 RNF19A ZBTB48 TSC22D4 CYP1B1 FAIM2 RNF182 GSTP1 DOT1L MINDY1 TP73 STN1 ARNT ATP9B U2AF1 LRP4 STEAP3 ACSS1 GORASP1 CLDN7 RMI2 SERHL2 DVL3 PILRA TBC1D3D GOLGA8B GATM ZBTB4 APRT BOK ZMAT3 RMDN2 INTS8 TUBGCP2 DENND6B INPP1 SP1 AKAP13 LARGE1 BBS7 RANGAP1 MR1 ZNF140 CD6 MACROD1 ZNF621 ZNF774 P3H4 UQCC1 HACE1 BAZ1A TMOD1 CORO2A PYGB GPX4 HEXIM1 DRC3 HINT1 ATG7 SLC12A7 ZBTB10 CHRFAM7A SMIM14 ATM NIP7 PDF SENP7 UCHL5 ST6GALNAC3 S100A16 ATL2 NAA25 RHBDL2 FZD7 TUBG2 MRPL55 FCGRT MDH2 PTPN13 GLOD4 SMG6 FEM1A TERT DUSP15 CEP152 ESYT1 DPYSL4 TMEM245 ESPN SLC35G6 MSTN CCDC180 LMBR1 EPO REPS1 HORMAD1 DCAF4 IKZF4 ATP13A1 TNFSF15 SMC2 S100A10 MXD1 TSPYL5 RNF123 ZFPM1 HSCB RHOU SCML4 ZNF431 MST1R CUEDC2 POLR2K ATP11A ARHGAP1 SLC22A5 POLR1E RND2 MYO7A KLHL20 RBMS2 AP1B1 ZFHX4 KAT2A POLD3 CAMTA2 SSTR5 IBA57 SACK1C SIRPD MAN1A2 TRPC4AP RHOT2 USP14 PSMD3 REM1 FAM86B2 MITF SCAND1 TNFRSF25 ZNF701 ZKSCAN1 MSL1 MMP24OS POLR2E SEMA6C STK31 THOC1 SV2A IFT57 NUDC IRF4 ZDHHC24 EMILIN3 NDC80 MCTS2 EPB41L1 WDR90 ACHE BANF1 GCLC ANO10 AHR HTR3D FRY NOM1 CDH1 CHCHD4 DNLZ ASAH2B MYO1E PRDX5 NFS1 ARHGEF7 PTPMT1 IRAK2 CREB3L3 EPHA2 LAMC1 MCL1 CPNE7 MIEF2 TSTD2 ICMT ORAI2 PILRB PSEN2 VPS4A MROH2A ZNF84 SFT2D2 KIF1C GPR18 POLR2J ACSF3 TRPS1 RPL13 BAD GDF11 NF2 GOPC KY ARHGAP40 ERC1 CDKAL1 PARD6G TRIP6 CIT ABCA13 CHTF8 GABPB1 SLC16A8 HAGHL OTUB1 PAK1 MAGI3 CYBRD1 AMPD3 CAVIN1 NKD2 TUBB3 APBA2 MLLT11 FBP1 SECISBP2 SNX32 GSTM4 ZNF655 IQGAP1 CEP250 RNASET2 LY75 DHX58 EIF1B DNPH1 CXXC1 PTGDR2 RPIA MON1A BMP8A SLC12A9 TRAK2 ZNF619 ATP8B4 PRR12 DNAH9 BCAS4 ZNF385C ATXN1 SPAG1 HMGN2 RNF187 PTPN1 ALKBH5 LRRIQ4 SIRPB1 KIAA1755 SNTB2 OAZ3 PTH1R RIPK4 ARHGAP8 FLACC1 AGFG2 TIPARP ZBTB7B CRIP3 PAWR COLEC12 AP4B1 DTWD1 GTF3C4 RRAS SPAG7 WHRN ZDHHC1 TSGA10IP CTU2 TFR2 SIRAL1 GOLGA8Q WNK1 IFT81 CASP8AP2 PIK3CA PTPN2 FIBP SEC16A ALG3 APH1A PPP1R14B NEU3 RPS6KA2 CTCF CCNA2 PKDCC ASGR1 BCL2L1 TGFBI MYL7 PIP5K1A NMUR1 CNTLN WDR24 OTUD7A VEZF1 ANP32E AP1M2 SCUBE3 ZDHHC11 RAB4A DCLK2 SLC16A7 TMEM128 PRUNE1 RRP7A RUVBL1 PIGU PHF20 RNF144B NACA MEST UBA7 NDUFAF6 BAIAP2L2 NEU4 H4C14 SMIM43 DNAJC1 GPR137B ACADVL RELN RNF166 PRDX6 NTRK1 HECTD4 SEH1L GPN3 INTS4 YIPF3 PIGO EIF2B5 FCER1A TCP11L2 TNS2 MCM4 AGL SPG7 PAFAH1B2 NINL DEF8 CCDC78 EPHB4 UQCR10 KCTD14 ORMDL3 DPT LINGO1 CTSV CCDC88B NCMAP PLXNC1 NANP HEMGN PGGT1B JAZF1 CYP3A5 VPS45 GOLGA8M XPC ARHGEF39 PLCL1 IST1 NBPF19 CTSK PLPPR4 FOXK2 STUB1 TMEM43 MYEOV SNAPC5 AQP6 NIPAL3 SPDYE6 GSDMA STAMBPL1 MAST3 GATA3 PTBP3 ADAM15 SPRYD3 ERGIC3 CNPY4 MRPL9 CD28 PEBP4 NR1H3 MIS12 PRDM7 EMC2 MYL6B IQCN MYNN OTUD7B MED31 HSD17B6 RPRD2 FOXO3B ZNF408 GOLGA8H STX8 ADAM17 PLEKHO1 NOX4 FANCA C11orf68 ROCK2 NIPSNAP1 CLPTM1L DUOXA1

Column: 12672_2025_2019_MOESM1_ESM.xlsx-Table_S3-Unnamed_1
Genes (1029): AP1B1 ST3GAL6 CPVL HINT1 PLEKHO1 CARD8 ZBTB7B UTP4 CEP72 ZMAT3 PRDX5 INCENP MAP2K1 WDR18 GCLC MEPCE TARS2 CUX1 PTH1R SELENBP1 DCBLD2 CALM2 SBNO2 FAM241B JAZF1 WDR90 NANP RANGAP1 DPYSL4 ZNF701 C4orf36 S100A11 MYEOV MMP24OS OTUD7A CASP8 NSMCE4A CNTLN TAS1R1 SLIT3 IQCN RAPGEF6 METRN RMI2 WEE1 POLR1A KCTD18 RRAS NOP56 TMEM151A COX4I2 ENTPD6 LINGO4 FBRSL1 SLC35G6 ARHGAP1 EEFSEC GOSR1 CCDC28A PHF24 RAB5B IL17RC TERF2 GOLPH3L ULBP3 P2RX2 ZMPSTE24 IBA57 LAMA3 FBXO43 SP1 ABCA13 SLC22A5 BAIAP2L2 DEFB121 INTS4 VGLL4 MDH2 EPHB1 ZNF23 NYAP1 SLK XBP1 RIPK4 NDC80 NACA FIBP CREB3L3 ZNF385C TNFRSF10B TNFSF13 ATP13A1 BAHCC1 CHRM3 PKIA KANK1 CDHR3 HYAL3 GOLGA8B PACS1 MPDU1 GATA3 MLLT11 POLD3 ASAH2B CTSS CATSPERT SYK SEC24B TRAK2 GRIN3B LTF TGFBI AP1M2 ADM CCDC180 TRIM11 DRC3 FAM110C UQCR10 MNT MON1A MED31 RPS6KA4 CYP3A7 NCOA1 PCDH18 PRUNE1 FEM1A IRF3 TNS2 ELP5 PLCG1 EMID1 STAG3 PALLD PIP5K1A TIPARP CAVIN1 GOLGA8H PYGO1 CASP10 METTL26 FA2H ANKRD11 IRAK2 EPB41L2 ORMDL3 NEU3 SEC16A CPSF4 SMYD2 STX8 SDCBP2 PSMD7 VPS9D1 ZNF140 SETDB1 PADI6 PAWR HSD17B11 WNK1 RND2 VSIG10L PIM3 JAGN1 FGF11 RUVBL1 RNF227 TUBG2 UCHL5 BZW1 ICMT FAM178B GPR137B SIRPD SBF2 KDM4B CEP63 CCR1 ARNT BOK ACSF3 MYL6B PARD3 NQO1 GPR18 GSTM4 PHGR1 SNAI3 VEZF1 MARK2 PTPN22 NR1H3 ANP32E PYY TDRKH CPA4 KRT6C TUBB3 TYRP1 PYGB ACADVL NIP7 BMP8A ZSWIM4 DPT ATG7 SENP3 TRPS1 SIRPB1 TCP11L2 DRC5 HES2 ADCY3 RHOU CCDC78 SLC25A34 PRRG2 PLXNA1 BAD TMEM120A PIK3CA GRHL1 GIGYF1 C10orf95 ALG3 HEXIM1 ARHGEF7 LARGE1 AKR1C1 NAALAD2 KIF6 SMIM1 RB1 RICTOR HORMAD1 PTGDS C2orf66 STK35 FZD7 HMGN2 ZNF365 COASY PARD6G RNF19A GSDMA NKD2 C1QL2 ACAT1 HACE1 LY75 ZNF510 ZNRF3 ABTB3 STK31 PATE4 N4BP2L1 RNASET2 CYP3A5 TNFSF15 ZNF891 SMIM14 KRT6A PVRIG PNMT IQCB1 STK38 SPEM3 SPAG1 DNAH9 THEM4 ZBTB10 KRT76 MXD1 AHCY ZNF687 MAP3K12 ADISSP ENSA ADAM17 TMEM102 SAXO4 TNS3 SPDYE3 OVOL1 MRPL38 PDE4C TERT CASC3 CCDC146 FLACC1 ZNF318 CTLA4 SPAG4 KDELR3 NDRG3 CFAP100 MIEF2 PSMD4 SPDYE6 ITPK1 LUZP1 PTPN1 SPDYE2 LLGL2 SLC16A8 EPHB4 DEF8 PADI3 HEMGN LDHAL6B FCGRT FABP1 LRP4 DHDDS PSMC3 EIF4G1 MRPL9 ASIP CRIP3 RPS26 CDKAL1 MYO1E KAT2A SNTB2 RPL13 CLMP CHST4 ANKRD23 TGM3 ZDHHC24 PIEZO1 MYLK2 FOLH1 CIT COG8 PGAP3 PAFAH1B2 GPX4 HSPA4 TNFRSF10A YAE1 PROS1 SSTR5 TNFRSF25 ZC3HC1 ASGR1 NCMAP SPATA2L PHLPP2 ZFP90 HAGHL P3H4 PADI2 FOXO3B RPS11 RGS22 FOXO3 PHTF1 TNFSF12 DNAJC1 ANKRD29 APOBEC3H RASA4 SENP7 TPX2 CTSK LYRM7 TAF1B ZFYVE19 LAPTM4B NCKAP1L ZKSCAN1 MYNN TRAM1 CDKN2B RFX5 AGPAT5 ITCH H2AC25 CLDN15 NCOA6 CHRFAM7A SPAG8 PLA2G6 SLC22A31 YIPF3 ZNF619 ATP11A PISD F2 HPR LATS1 ERGIC3 HYLS1 RNF166 TICAM1 DCLK2 CAMK2D ENTPD3 COLEC12 STUB1 DOCK2 DENND6B DVL3 EFEMP2 GGT7 CD6 MYO15A ITGA6 HABP4 HECTD4 DPEP1 ALDH2 PRDX6 EIF4A1 AP1AR FZD2 TFR2 OTUD7B FYCO1 PSMD9 CCDC88B UBP1 RBM5 CEP152 GOLGA8R GATM TDRD7 EXOSC9 FANCA SIRAL1 THRA RNF123 ATP1B2 CERS2 NRDC CDC42BPA ABCA7 ACHE FCER1A GPN3 THOC5 ARHGAP8 PRKRIP1 IFT57 LPP TMEM128 SMIM43 EBF4 IKZF4 GORASP1 ANTXR1 PLCH1 C22orf31 TNRC6B CHMP1A MSL1 PADI4 ESPN CDKN2A SLC6A3 DLG4 C1orf54 SLC26A5 PEX2 HSD17B6 CEP250 COX6C CDK15 EPHA2 ESYT1 CYP3A4 HSCB POLR2E PKD1L1 PPP1R35 SCAF1 CD28 ZNF195 FRY XCL2 GCN1 GNB2 GOLGA8M CHD6 MARVELD3 ATP8B4 KRT1 ARHGEF39 ADAM15 GALNTL6 USP14 ALS2 TRIL STYXL1 ZNF114 DNPH1 HMBS CYBRD1 MST1R BRCA2 FBP1 GOPC DBNDD1 POLR2K TSTD2 LRRC2 CYB5R3 TMEM233 ELFN1 PTBP2 RPRD2 MED24 FAM221A CSF1 FKBP2 CORO2A RPIA ZNF76 NDUFB3 CCR6 CTSV OLFML3 AMPD3 RHOF STRN PTPN13 CNBD2 AAMDC WHRN NBPF19 DIP2A CXXC4 TP53INP2 CLK1 SPIRE2 DUOXA1 STEAP3 RAB4A CTU2 TCF25 WDR24 PLCD3 LRRC34 CABLES1 NOX4 NDUFAF6 REPS1 LRRIQ4 SFTPA2 DCLRE1B C7orf57 ZNF276 FCHO1 C1orf56 OTUB1 PIGO TBC1D3D MFSD6 POU6F1 ACTRT3 OCA2 ATL2 FBLIM1 SMG6 CXXC1 PILRB PTPMT1 SPACDR THOC1 PIGU DMRTA1 ALOXE3 TNFAIP2 CLEC10A SHC3 SECISBP2 ASAH2 SEMA4D CEP43 ATM MAPKAPK5 SDHB ZNF316 MAP6D1 RMDN2 SCGB1D2 BAZ1A ANXA5 KCTD20 LLGL1 INTS8 RRP7A GSS SPG7 GSTM1 NEMP2 ORAI2 ZNF208 MUS81 FAM86B1 LOC124904411 MCTS2 CCL15 DPH1 DRAP1 VPS4A PDYN STIL REM1 TANGO6 FBXL2 MIF4GD PLPPR4 INPP1 MRPL55 MEST HM13 SUSD1 CDH1 NF2 CYP1B1 NFS1 MYO7A MAGI3 SUOX ZNF26 TNFSF4 CLDN7 CHN2 MAN1A2 DHX58 SPRYD3 RHBDL2 KRT78 DCAF4 MPST COX8A POGZ SEMA4C DDB2 PPP1R14B MAFF SPAG7 TRIM14 ZNF655 RSBN1 CPNE1 PLPPR5 EMC2 CRIPTO TUFT1 ZNF621 GADD45G TMEM116 APBA2 TK2 PROCR KCNH4 KLHL20 AGFG2 NAA40 ARFGAP2 ST14 PACSIN3 MCL1 APRT NUP88 TMEM245 ARPC1B TSGA10IP CTCF PDCD6IP H2BC18 ST6GALNAC3 KIF16B TMEM43 PEBP4 HSD17B13 RAB7A ZNF268 CIAO3 HSPB9 FCGR1A SLC12A7 KDM8 CFL1 PTGDR2 MOSPD3 ADCY9 RAB5C SEMA6C STRADB PSMD3 MAEA MYRF AKAP13 ALKBH5 MRM2 RPS6KA2 TRIM8 PSEN2 ZNF408 KRT81 RNF187 PILRA ACSS1 MYCBPAP RELN LRCOL1 PLXNC1 CLCN6 ZDHHC1 AGR3 KIAA1755 LPIN3 TAF6 ATP9B BCAS4 POLR1E DNLZ TMEM256 MIS12 PARL HECA MAST3 RPL14 S100A13 DHFR2 PSG5 PRDM7 PTPN2 RAPGEFL1 SAT2 ZBTB4 TRIM17 CLPTM1L FAM86B2 VPS45 ACTR3 TRPM1 NOSIP CDK10 AQP11 PKDCC FADS1 KLF11 LIPT2 HYCC2 CTSW ZCCHC24 WIPF2 RBMS2 ATXN1 ANXA9 C11orf68 MTMR11 RNF144B TRIM6 CRPPA EPO SLC14A1 PAK1 CCS ZNF432 OAZ3 RHOT2 TSPYL5 ZDHHC11 SPMIP7 CCDC71 ACOT7 POLR2J HSD17B3 ABCC10 CLNS1A ANKS1A XPC BAZ2A SAMHD1 RCAN3 AGL YIF1A PDF SCUBE3 CDH15 PRR12 MINDY1 TCP11 TTLL4 SPATS2 AP4B1 SF3A2 FAM180B PHF20 ZNF774 CAMTA2 ATXN2 TTC39C TIPIN TPCN2 MAFK CUEDC2 SLC12A9 AP1S3 IRF4 NIPSNAP1 MCM4 EPB41L1 HES7 ABHD12 UQCC1 KCTD14 DRC4 MACROD1 PGGT1B ERC1 FERMT3 ZWINT RSF1 SCML4 TRIP6 C19orf33 ALKAL2 MR1 CTDNEP1 FRS2 DTWD1 KY TSC22D4 H4C14 STN1 ZNF28 AP5B1 RBM6 TUBGCP2 PDGFB ZNF704 EDEM2 ERO1B C16orf86 ARHGAP40 LBP SPATA31F3 TP73 NOL3 DCST2 LINGO1 HS3ST3B1 FMNL3 CAPN12 NOM1 PRIM1 RCC2 BBS7 CRTC3 AKAP19 PTBP3 DHX35 CPT1C SRSF8 UTS2B NINJ1 NIPAL3 ZNF10 LMBR1 MAD1L1 LYSMD1 ZNF778 AFF1 MRPL35 CROCC EMILIN3 HTR3D ROCK2 NEU4 ADNP2 MC1R CKAP4 RTEL1 CCRL2 CPSF7 UNC119B NMUR1 PFN1 POU6F2 MYL7 LIF NTRK1 STAMBPL1 JPH1 CHTF8 ZBTB48 EIF6 BANF1 RPUSD4 SLC2A4 CD177 BCL2L1 GSTP1 DLG5 TMEM237 ANO10 MTCL2 SFT2D2 NAPEPLD RBM39 MITF MFAP2 NAA25 ZNF600 SPATA33 TEX44 SNX32 GINS1 EIF2B5 DEFB124 JAK1 FOSL1 MROH2A ZFHX4 S100A16 AP1G1 PLEKHG5 CNPY4 SV2A TRPC4AP IST1 NUDC ZNF84 IFT81 CCNA2 NINL VPS53 KRT77 U2AF1 EIF1B PGA5 RPS6KA1 MMP24 TMEM184B NAE1 ZFPM1 UNC79 FAM227B FOXK2 RIIAD1 SLC16A7 PXMP2 INCA1 BNC2 CDC42SE2 TPPP GABPB1 SEH1L BCL2L15 CSTPP1 GPR137 TEAD3 RBBP8 TMOD1 CDCA3 MSI1 DUSP15 GDF11 FOXL1 RHBDL1 YWHAQ SERHL2 NAGLU CASP8AP2 LAMC1 SNAPC5 FGF7 GABPB2 UBA7 ATP10A BNIPL RNF182 DOT1L SCAND1 ACP2 AQP6 HAP1 SMC2 CHRNB1 CYP7A1 SLC34A2 CHCHD4 LAMTOR4 PKHD1 AHR CPNE7 ZC2HC1A CTSC PIGQ APH1A PLCL1 MRM3 TAT PTPN11 IQGAP1 KIF1C ZAN DNAJC27 MSTN EIF1AD SACK1C ST3GAL4 ZCWPW1 FAIM2 GPR27 GTF3C4 GLOD4 DVL2 XPA RTP3 KCNH3 ZNF431 S100A10 ELMO1 NUDT1 ABCC5 KLHL8 GTF3C3 CBFA2T3 GOLGA8Q

Column: 12672_2025_2019_MOESM1_ESM.xlsx-Table_S4-Table_S4_FUSION_identified_934_significant_genes_associated_with_BCC_in_the_replicated_stage
Genes (652): TRIM11 LGALS9C FBXO9 ST3GAL6 MEI1 RSBN1 DIP2B MLLT11 MAP2K2 CD109 VDR RAET1L MST1R STRN KRT6C LLGL1 RFTN2 LRBA SIRPA UPB1 DBNDD1 CASP9 MIS12 ATG13 ADCY9 DRC4 ULBP2 FAM193B DOCK9 RPS6KA4 TTLL2 ANKK1 PEA15 CEP43 FYCO1 SH3YL1 PIP5K1A RAI1 UGDH H2AC25 COX8A AKIRIN1 CBFA2T3 RPIA STN1 KIF5B CTLA4 DPP3 SNX32 TP53INP2 DPM2 NPM3 RPL13A ST8SIA4 FOXK2 CTSW HDAC3 ENSA PADI6 STING1 TMEM151A SHBG MAP3K6 VGLL4 ANXA13 RCCD1 CHST14 CATSPERT PEMT TIMCC DTWD1 HAUS6 BNC2 MAPRE1 USP17L7 FASN MYL9 MAEA NAA40 ATAD3A RABL2A CLDN15 EDEM2 ZBTB7A GPX4 RGS22 GRIN3B ANXA9 SMC2 CTSS PRRG2 NKD2 MGRN1 PAIP1 SNX9 SEMA6C GFRA2 AP4B1 FADS3 KNL1 CTDNEP1 MMP24 CUX1 GOLPH3L PCDHGB5 MDK FOXO3B FIBP CDCA3 PCDHGA3 RCOR2 PADI4 TNN TMOD1 RASA4B ATP8B4 RBMXL1 MON1A KRT7 SGO2 CDKN2A ATP13A2 BAD FAM227B SLC5A10 NCOA1 BCL2L15 GTPBP3 PCGF3 EXO5 PHTF1 C1orf74 ADAM15 OTUB1 FGFR1 POGZ MACROD1 FAM216A TNFRSF6B PCDHGC5 SMARCAD1 TCEA2 POT1 PES1 FILIP1L TARS2 ECM1 MAP1LC3A PDE6G SPAG1 SAMHD1 SIPA1 ACP2 CTBP1 CFL1 MEST CTSC AQP6 VWA1 LRP2BP RIN1 AP5B1 BRMS1 RPS11 ATF1 TOB2 EIF4E3 TOP3A SAXO1 MSI1 OCEL1 PSMC3 PSMD3 FAM153A FBRSL1 NUTM1 SPATA33 PRPF6 OSGIN2 SPATA24 STARD9 ARNT BANF1 MST1 RRAS GAL3ST1 MAP3K11 CASP8AP2 ASIP PLEKHO1 RPL36 FRMD6 RNF19A NDRG3 TLDC2 SPG7 GNPDA1 DDB2 FAM174A RALY MUS81 POLR2K FAM162B ALKBH5 RHOU CHMP2B DLGAP4 WDFY4 LRP4 GIGYF1 USP8 ANKLE1 CCR1 SAMD10 CLDN7 DOK3 LTBP3 AKNA ZFPM1 SUCLG2 FAAP100 NECAB3 FANCA SPIRE2 CASP10 DGKZ CDS1 CSTPP1 FMNL3 RAD23B STRADB ULBP3 HSDL2 BPIFA2 COQ8A FXYD7 RNASET2 POLR2E EIF1AD RAB4A GRHL1 LRFN4 NOP56 CCRL2 VEGFC CPEB4 IRF7 MARK2 GAL3ST3 KRT77 CENPW AHCY TGIF2 FLACC1 MRPS28 CD164 ENTPD3 CMSS1 SLC68A1 ZNF365 TGM3 FFAR3 RELA ANP32E F2 OIT3 PTPN22 CPNE7 PHF20 HOXB7 PLD1 CPNE1 KAT5 CTSK RMI2 C11orf68 CDK10 C12orf56 ASXL2 E2F1 FXYD5 SMIM14 SAT2 RAD51 NBN DCST2 LMTK2 DPEP1 NOG ERO1B HRK ST6GALNAC4 ACP1 PSD2 LRRC34 RPN2 ERGIC3 DPCD ELP5 IRF4 CDK5RAP1 DUSP22 EPB41L1 NR1H3 SOX15 HRH1 SMCR8 LRRC17 ITCH ACSS2 HYCC2 LARP4 UTP4 C5orf34 GAK DRD4 TMED9 RNF26 PCNX3 RWDD1 NOLC1 SLC35G5 BPIFB1 CERS5 TMEM80 TIMP3 LSM11 GORAB BOK TRIM17 CD6 CEP250 POU1F1 ITPKB KLF11 MCU DNAJC17 ANKRD11 KCTD10 SREBF1 ABHD8 ZNF408 EPN2 MPPED1 TSPAN10 ANO1 TMT1A MCRIP1 CMC1 MXD1 GPR18 LRRIQ4 NCOA6 CPSF7 MAL2 SPAG4 ARAP3 EXOC2 PDF KRT1 GPR27 SMYD2 CD68 MMAB DRC3 PLA2G5 SP4 TRIM8 DEFB134 TAL1 MVK PLCB3 PCYOX1 MYO9B KANK1 NDUFB3 SPSB2 KIAA0930 HRAS SELENBP1 ZBTB7B ZNF587 PACSIN3 PXMP4 CHN2 RICTOR PPP1R14B COL8A1 IRF3 FAIM2 CTSH ZSWIM4 TRMT112 CALB1 RNF112 ARL3 ARHGAP1 RPS6KA2 MEIS1 RCC2 RIPOR3 TOM1L2 ANO9 DOK2 SLC38A2 MCM4 PTPN2 CDH15 CNBD2 KRT6A ACHE TRAK2 SCAND1 SENP3 CLPTM1L TICAM1 FBXL13 DDI2 NUP50 SLC2A4 MIEF2 NNT FCHSD1 SLK DNAJC16 ACADVL ZNF276 HAUS2 FEM1A ZNF619 DRG2 ATP1B2 SRC FAM185A COPA RBM39 RBM6 PIP5KL1 CASP8 CPXM1 MYH7B TGDS LMNTD2 TNS3 FOSL1 SLC35A5 RPL14 GULP1 INPP1 CERKL BAHD1 BRI3 PROCR KLHL9 ACO2 TSPO PARD6G VASH2 EML4 PCMTD2 CERS2 XPA TSPAN5 C2CD3 EFCAB8 ZDHHC11 LYPLAL1 B4GALT7 PSTPIP2 FAM186A FOXL1 NPIPB7 DNMT3B DRAP1 NXNL1 LIF HIPK1 PADI2 RNASEH2C MYO15A KPNA7 PRR12 ZNF778 RMC1 PCDHB9 GNS TNFRSF10B NDUFS3 TERT GSS MYNN SCP2 KRT81 CCR6 CHMP4B GPR137B SPP1 ARFGAP2 SPPL2A DYNLRB1 PLEKHM2 PCDHGA10 RPRD2 GGT7 RMDN2 UBAC2 UBE3B CABP4 TMEM237 FDFT1 ZFHX4 COG8 MTRF1 C3orf18 MED15 TEKT4 FAM149B1 ANKRD29 PSMD4 CD28 CHMP1A C20orf204 SYN3 BRD9 MICU1 TLR6 SNAPC5 ZNF552 SPIDR EPB41L4A APBB2 MAP2K1 CST6 MC1R LAMA3 RET CCDC88B PIGU CBR1 HOXB2 RNH1 BZW1 SACK1D HEATR3 AGMAT BHLHA15 HUS1B EFEMP2 SLC17A3 CCDC32 RASA4 MRPL55 BCAS4 BNIPL PPP1R3B CYP1B1 EEIG1 OVOL1 FGF7 TNFSF12 FLII KPNA5 PDYN EFHC1 SHMT1 RAB1B DCLRE1B SENP7 SUFU NAA80 CELA2B RPL13 PCDHGA8 TOP6BL FGFRL1 MAGI3 PPP1R16B NRXN2 SPATA2L DEF8 FABP1 TRPC4AP SPMIP7 USP17L2 HARBI1 TCF25 NKD1 TANGO6 EBF4 LINGO4 CEP97 MAB21L2 CYFIP2 MYO10 LENG9 FBXO43 GABPB2 MTCH2 ATG7 RNF212 PPP1R3A CALCRL PCDHGA2 RNF187 DEAF1 CFAP299 PHACTR4 TFPI EXOC7 FCGRT XPOT INKA1 OLFML3 ASAP2 RMDN3 LIMA1 ZBTB10 L3MBTL3 FKBP2 TRPC3 ZNF229 STK32C ZFYVE19 PPP1R14C CBFA2T2 SPIN1 DHX35 GCN1 VPS9D1 FOXP1 CSDE1 NPLOC4 CDKN2B NOX4 PCDHB16 SNAP23 CCR3 FAM240C CHRM4 EIF2S2 JAZF1 ZUP1 ZDHHC24 SPDYE2 PEX2 MAD1L1 RBBP8 TNFSF15 DNAJC4 PPTC7 PPP1R7 RBM14

Column: 12672_2025_2019_MOESM1_ESM.xlsx-Table_S4-Unnamed_1
Genes (653): DLGAP4 INKA1 CASP8AP2 KANK1 VWA1 EBF4 ZUP1 POU1F1 TOP6BL CTSS FDFT1 TRIM17 HARBI1 TOM1L2 GAL3ST1 PSMC3 PRPF6 TRMT112 KAT5 TICAM1 RNF112 STARD9 ABHD8 PHTF1 PCDHB9 NRXN2 EDEM2 FOSL1 SHMT1 NAA80 SAT2 PES1 MCRIP1 RCCD1 MEST GSS FBXL13 ATG7 SPAG4 PCNX3 SAXO1 SLC35G5 RAET1L RAD23B ARHGAP1 ADAM15 EXOC7 CATSPERT CFL1 ARL3 XPOT AKIRIN1 FANCA CTBP1 GPR18 FAM149B1 TFPI MEI1 ANKRD11 NOG SYN3 DCLRE1B ANXA13 INPP1 DOK2 RIPOR3 RMC1 ASAP2 ST3GAL6 PCGF3 RRAS RASA4 LRRC17 AP4B1 SGO2 NBN C3orf18 EPB41L1 NKD2 RPIA CHMP1A SNX32 LAMA3 PCYOX1 PEMT ITPKB FAM240C ENSA CPNE7 KIF5B NUTM1 CCR6 DEF8 MTRF1 MAEA POLR2K TRIM11 CDK10 CTDNEP1 VPS9D1 ANO1 CHST14 CHN2 OIT3 C20orf204 ACSS2 SACK1D USP8 RWDD1 LIMA1 RPS11 FAIM2 CLDN15 DBNDD1 CALCRL RNASEH2C RNF187 COL8A1 CCDC88B SMYD2 NR1H3 NNT DNAJC4 ZNF229 RBBP8 BAHD1 CBFA2T3 SPATA2L CD109 CALB1 ANP32E MXD1 HOXB7 LRFN4 MAB21L2 BRMS1 TMOD1 VASH2 RFTN2 TNN PCDHGA2 ZDHHC24 MC1R CTSC HSDL2 CPEB4 PIP5K1A SLC68A1 FAAP100 RAI1 CMC1 ARNT SCAND1 MARK2 FILIP1L FAM185A GPX4 PDYN ARAP3 GFRA2 HRH1 FKBP2 ATP1B2 FAM162B TANGO6 TMT1A ANXA9 PARD6G GNPDA1 EML4 LRP4 LMTK2 CENPW ATP8B4 ACADVL NDUFS3 ACP2 POT1 LRRIQ4 CTSH GAK STN1 SENP7 PDE6G RNASET2 CD28 KPNA5 TLR6 NUP50 DPEP1 ZBTB10 PRR12 MAP2K2 COQ8A ZNF408 PCDHGC5 JAZF1 SHBG DOK3 CCRL2 CDKN2B TRPC4AP ULBP2 KCTD10 ZBTB7A LYPLAL1 MGRN1 FBRSL1 MED15 SAMHD1 CTSK XPA ZFPM1 CERKL CASP9 TMEM80 HIPK1 DNAJC16 GOLPH3L PTPN2 TOP3A TTLL2 EIF2S2 STK32C SNX9 KRT6A PCDHGA8 L3MBTL3 VEGFC RMDN3 DCST2 KLF11 TARS2 USP17L7 SLC2A4 MEIS1 GGT7 CDKN2A ADCY9 OLFML3 ULBP3 ZNF552 PSTPIP2 TSPAN10 DEAF1 PRRG2 RPL13 KRT1 KNL1 SELENBP1 RHOU USP17L2 RNF19A MYH7B NPIPB7 OVOL1 ZFYVE19 KIAA0930 SPDYE2 PACSIN3 CPSF7 KPNA7 MYNN SLC5A10 ATP13A2 UBAC2 TGM3 CELA2B BCAS4 CHMP2B CYP1B1 RPN2 LMNTD2 RPL36 RPL14 FBXO9 PPP1R14B CMSS1 NXNL1 TMEM237 MAP3K11 TERT CBFA2T2 SPPL2A FEM1A SOX15 SLC17A3 WDFY4 ARFGAP2 KRT77 BRD9 RAD51 ERGIC3 DGKZ NCOA1 VDR BNC2 GULP1 RNF212 F2 IRF3 FMNL3 GCN1 RELA PPP1R7 MSI1 MST1 CD6 LENG9 CDS1 CYFIP2 SREBF1 SENP3 EXOC2 C11orf68 KRT6C DRC3 EFCAB8 DTWD1 AKNA STRADB EXO5 CNBD2 ST8SIA4 EPB41L4A COX8A RNH1 SCP2 CCR1 RBM6 AGMAT ASIP DDB2 SMC2 ACO2 CD164 FXYD5 ELP5 CTSW BOK PDF BNIPL AQP6 RMI2 SUFU NDRG3 DHX35 FOXL1 FGFR1 CHRM4 SPMIP7 HRAS EFHC1 FAM174A RNF26 TMEM151A MICU1 SNAPC5 FAM193B HYCC2 SPIDR TAL1 SPAG1 SIRPA OSGIN2 BAD DPP3 TNFRSF6B RSBN1 CD68 RAB4A TP53INP2 DOCK9 LRRC34 TGDS CASP8 MUS81 OCEL1 PIGU DYNLRB1 PSD2 HAUS2 BHLHA15 CERS2 FYCO1 E2F1 ATG13 RBM14 ACHE MAD1L1 HOXB2 GNS ANKRD29 AP5B1 HRK PCDHGA10 CDK5RAP1 MYO10 GORAB LTBP3 CSDE1 MAGI3 MPPED1 UGDH NOX4 CST6 CDH15 CEP43 NOP56 FAM216A MRPS28 SNAP23 RABL2A TNFRSF10B ECM1 FCHSD1 SPP1 CTLA4 RICTOR PIP5KL1 FADS3 MTCH2 FGFRL1 NECAB3 AHCY NPM3 GRHL1 TNFSF12 DRD4 SAMD10 RBM39 MAP1LC3A PLEKHO1 PLEKHM2 SLC35A5 PPP1R14C MMAB COG8 LARP4 ATAD3A HEATR3 HDAC3 ENTPD3 MYO9B FOXP1 B4GALT7 ACP1 MIS12 CHMP4B DRG2 TEKT4 PHF20 TCEA2 MCU CERS5 MAP2K1 CUX1 MDK SMCR8 FIBP C1orf74 ZNF276 NPLOC4 CPXM1 HUS1B EIF4E3 BPIFA2 TNFSF15 TOB2 POGZ PEA15 SPATA24 RGS22 ATF1 C12orf56 ZFHX4 FFAR3 ST6GALNAC4 RALY ITCH PLD1 SLC38A2 FOXO3B PROCR GABPB2 CEP97 TCF25 BCL2L15 MMP24 CCDC32 BRI3 GAL3ST3 BANF1 TSPAN5 KRT81 RIN1 GIGYF1 HAUS6 RPS6KA4 GPR27 PAIP1 MIEF2 CDCA3 EIF1AD SMIM14 TRPC3 RASA4B PCDHGA3 CLPTM1L ZNF778 TRAK2 ANKLE1 TNS3 SPG7 SPSB2 PADI2 DRC4 LRP2BP STING1 TGIF2 BZW1 SPIN1 ZDHHC11 LLGL1 IRF7 MRPL55 PPP1R3A LIF FABP1 FRMD6 MYL9 CPNE1 PPP1R16B PCMTD2 PADI4 RBMXL1 PHACTR4 PEX2 MACROD1 RPL13A MCM4 LSM11 TRIM8 RET FAM186A LRBA FASN C2CD3 CABP4 FCGRT PCDHGB5 PSMD4 DNMT3B PADI6 UTP4 EFEMP2 SPIRE2 COPA RPS6KA2 LOC400499 RAB1B LGALS9C ZNF365 MAP3K6 FGF7 DPCD CBR1 GTPBP3 TLDC2 UPB1 IRF4 SPATA33 MVK NAA40 NDUFB3 KLHL9 ASXL2 VGLL4 SEMA6C FLACC1 TSPO RCOR2 FBXO43 NCOA6 CASP10 GPR137B DUSP22 PLA2G5 EPN2 ZNF587 TIMP3 SUCLG2 SIPA1 TIMCC RPRD2 ZSWIM4 RMDN2 FOXK2 PXMP4 MAL2 NOLC1 DEFB134 PPTC7 GRIN3B DRAP1 ZBTB7B UBE3B ANO9 OTUB1 DDI2 DPM2 C5orf34 NKD1 SRC FAM153A CLDN7 PPP1R3B MYO15A PLCB3 POLR2E TMED9 ANKK1 FAM227B FLII PSMD3 SH3YL1 KRT7 H2AC25 STRN CEP250 CCR3 PCDHB16 DNAJC17 CFAP299 MST1R MAPRE1 MLLT11 CSTPP1 ERO1B RCC2 SP4 MON1A SMARCAD1 ZNF619 APBB2 ALKBH5 DIP2B PTPN22 EEIG1 BPIFB1 FXYD7 SLK LINGO4
